Paper: PMC7744286
Gene lists read by software from the paper's tables and supplementary files (Rummagene). Names were converted to human gene symbols, whatever the organism studied; row order is not kept.

Column: fpsyt-11-543911.nxml--Gene
Caption: In contrast, the other four variations were present in both affected and unaffected individuals (**Table 3**)  Rare variation prioritized by WES for the GTS multiplex familyCLCN2C2CD2LMSH4TULP4UTP4
Genes (5): TULP4 C2CD2L CLCN2 MSH4 UTP4
